Source: Rummagene, which extracts columns of genes from supplementary tables. Genes are given as human symbols even where the study used another organism, and not in the table's order.

Genes (13): ACTB, AGMAT, BZW2, CCNA2, CYP27A1, GAPDH, GUSB, H2AX, HMGA1, MKI67, MNDA, PRAM1, SFXN1
Column: 12672_2025_3813_MOESM1_ESM.docx-1-Gene

Paper: PMC12572535
